Paper: PMC6304123
Source: Rummagene, which extracts columns of genes from supplementary tables. Genes are given as human symbols even where the study used another organism, and not in the table's order.

Column: rsos181006.nxml--symbol
Caption: at p < 0.05 (GPC3, KIF18A, NDRG1, PYGO2, RORA, STMN1, VEGFB, VIL1 and XAF1) (**table 4**)  Genes associated with the presence of vascular invasion based on the Affymetrix and Illumina datasets. Genes were differently expressed between patients with or without vascular invasion at p < 0.05. KIF18A is the only gene significant in both datasetsKIF18AGPC3NDRG1PYGO2RORASTMN1VEGFBVIL1XAF1APOA1ENGFABP1ID2NODALPDGFRASTAT4NEDD9PTP4A3
Genes (18): NEDD9 NDRG1 PTP4A3 GPC3 RORA KIF18A XAF1 ID2 VIL1 NODAL FABP1 PDGFRA STMN1 STAT4 APOA1 VEGFB ENG PYGO2

Column: rsos181006supp5.docx-0-Symbol
Caption: Supplementary Table 5
Genes (52): RPS19BP1 ID2 NEDD9 GPC3 HACE1 NRP1 CD151 EDIL3 RASSF5 XAF1 PECAM1 PTP4A3 ADRB2 VIL1 FLT4 MAGED4 NECTIN4 HIF1A NODAL NDRG1 ANP32A PDGFRA ENG AIM2 CYTH2 HLX NAA10 S100A14 VEGFB CADM2 REG3A PYGO2 SACK1D FOXK2 AFP PLCE1 MET AJAP1 APOA1 ANOS1 FABP1 KIF18A STMN1 GPRC5A RORA ECM1 PEBP1 TRIM44 SFRP1 STAT4 PDIA6 ICAM1

Column: rsos181006supp2.docx-0-Gene_symbol; rsos181006supp1.docx-0-Symbol
Caption: Supplementary Table 2
Genes (300): CBX4 ALDH1A1 AURKA CD151 KIF1B NUAK1 WNT5A WIF1 THOP1 RRAD FOXM1 HMGB1 HDGF PNLIPRP3 PTK2 GPC3 IGF2BP3 MTOR GABARAPL1 ACVR1 MAGI1 DEPDC1 CCNF PEBP1 VIM CTHRC1 KIF18A CISD2 CDCP1 NKD1 CDX1 DPYSL3 S100A14 RASSF10 BUB1B CBS BTG3 SSTR5 DKC1 ANP32A PI4KA VIL1 CDKN1C ENAH APOD MMP12 PKM TTF1 MAGED1 CDKN1B CIP2A MAGED4 MKI67 ZNF148 MELK EPHA2 GOLM1 AKT1 GMNN RORA CXCL8 TYMP NDRG1 RUNX2 CADM1 MACC1 DUOX1 PRMT5 UTS2 SIRT1 NUCLEOLIN PROM1 EPCAM BLZF1 PTGS2 LOXL4 NOP53 DLX4 SKP2 PRRX1 CD276 ABCG2 RHOA PREX2 ACTA2 SOX1 SPP1 CD44 CKS1B GADD45G RCHY1 AIM2 CD24 MAT1A KIT CPE SYK BCL2L11 BATF2 ECM1 ING4 GPRC5A SOCS3 ICAM1 MAD2L1 TNFRSF12A TJP1 KDR E2F1 EDIL3 CDK5R2 STAT4 NPAS2 PLAU HMGA1 TNFSF11 AJAP1 SLC22A1 CLDN7 CAP2 TREM1 HLX RELN PDCD4 DHX33 CCR6 HINT2 BTG1 IL2 BMP7 PDCD5 THOC5 HIF1A STAT3 PLAT L1CAM FOXP1 AFP PDGFRA CXCL12 SMARCA2 PLCE1 PTP4A3 EPAS1 GJA1 ABCB1 ADAM10 TNFSF10 FBLN5 SMARCB1 GABPA INPPL1 ID2 AKAP12 CCNB1 NEDD9 NES SLC7A5 AGER PLK1 DIXDC1 SLC5A8 XPO4 BIRC5 HACE1 IKBKG NODAL EYA4 NEU1 TNK2 NECTIN4 EFEMP1 TWIST1 RPS19BP1 REG3A PTOV1 HPSE HOXB7 RHOC PIWIL1 NNMT STMN1 MCAM IGFBP1 SACK1D POU5F1 IQGAP2 CENPH CDC5L LIN28A TRIM44 PYGO2 MET CDC20 PLAUR CDH1 IMP3 ANXA4 BARX2 CDK4 VDAC1 BIRC3 ATF5 CXCR4 RASSF5 STARD13 TRIM3 EPOR ACE2 FOXD3 SLC2A1 SYF2 NRP1 PDSS2 WWP1 FERMT2 ALDH2 VEGFA FOXF2 CD274 LARP1 PTCH1 SPHK1 FLT4 SPC24 CHI3L1 SSTR2 SAMSN1 IKZF1 PEMT NPRL2 TMSB10 SLC39A6 SFRP1 MMP7 ULBP1 PECAM1 COL1A1 EIF4EBP1 ALDH1L1 PTEN TFAP4 ZYX PTTG1 XAF1 PARK7 NOTCH3 CDC25A GLI1 NKX2-8 CTTN TGFB1 ADH4 SPIB MEP1A RIPK1 ANGPT2 IQGAP1 FOXK2 ROR2 ANOS1 EZH2 GOLPH3 MFN2 EIF3H THY1 SERPINE1 SEC62 PDK1 ID1 RRM2 ERBB2 ADRB2 ING3 CKAP2 LYVE1 PRKCA EP300 HSPA2 ANPEP PRKDC BCL3 NAT10 CYTH2 ATXN7 ARL6IP5 PNKD FERMT1 SLC9A1 IL18R1 SLC7A11 ELAVL1 CADM2 ATOH8 DEK FABP1 WASF2 ARID1A SOCS2 KRT19

Column: rsos181006supp4.docx-0-Symbol
Caption: Supplementary Table 4
Genes (38): DEPDC1 WASF2 NKX2-8 SLC7A11 SLC5A8 KIF18A MELK MAD2L1 PIWIL1 PTTG1 SLC22A1 CCNB1 ADH4 CCNF LIN28A IL2 THOC5 ALDH2 CDK4 BIRC5 FBLN5 PLK1 CDC20 EZH2 CIP2A KDR SOX1 SLC2A1 IQGAP2 FOXD3 HMGA1 TREM1 SOCS2 STMN1 PKM PNLIPRP3 SPP1 RASSF10
